Source: Rummagene, which extracts columns of genes from supplementary tables. Genes are given as human symbols even where the study used another organism, and not in the table's order.

Genes (28): NDUFS1 MOCS1 PRIM2 DPYD NDUFS2 AIFM3 NFU1 GLRX2 NDUFS7 SDHB ABCE1 MUTYH RSAD2 NFS1 LIAS CIAPIN1 RSAD1 DNA2 NDUFV1 ETFDH ABAT RFESD GRXCR1 ISCU NDUFV2 NTHL1 ELP3 NDUFS8
Column: pone.0171279.s008.xlsx-Human-Gene_name
Caption: 70 known human genes encoding Fe-S proteins [25] are associated with 47 Fe-S families (**S4 Table**)  Families (COGs) that correspond to the 70 predicted Fe-S proteins in humans and their mapping to families of aerobic and HC anaerobic organisms.(XLSX)  Click here for additional data file

Paper: PMC5279795
